Source: Rummagene, which extracts columns of genes from supplementary tables. Genes are given as human symbols even where the study used another organism, and not in the table's order.

Genes (5): AGPAT2, DGAT2, PLIN1, PPARA, SREBF1
Column: fphys-12-697384.nxml--Gene

Paper: PMC8270003
